Paper: PMC13726565
Source: Rummagene, which extracts columns of genes from supplementary tables. Genes are given as human symbols even where the study used another organism, and not in the table's order.

Column: jciinsight-11-203732-s102.pdf-1-Marker
Genes (5): BST2, CSPG4, EMCN, ERG, PECAM1

Column: jciinsight-11-203732-s104.xlsx-Figure_8C-Row_scaled_Z-scores_for_arterial_gene_expression_in_human_endothelial_cells_displayed_in_heatmap
Genes (6): BMX, EFNB2, FBLN5, HEY1, MECOM, SOX17

Column: jciinsight-11-203732-s104.xlsx-Figure_8D-Row_scaled_Z-scores_for_venous_gene_expression_in_human_endothelial_cells_displayed_in_heatmap
Genes (8): ACKR1, EMCN, EPHB4, NR2F2, NRP2, SELE, SELP, VWF
